Paper: PMC8715070
Source: Rummagene, which extracts columns of genes from supplementary tables. Genes are given as human symbols even where the study used another organism, and not in the table's order.

Column: mmc6.xlsx-TableS5-Unnamed_1
Caption: coagulation factors and fibrinolysis regulators (J). Entrez gene symbols were applied for available proteins (**Table S5**)  Table S5. Metadata for proteins in PAMPer proteome layer, related to Figure 4
Genes (1222): WNT7A, LYPD3, PPBP, TEK, RPS7, PI3, MAPK1, SHH, HAMP, PLAUR, TNF, IGF2R, CHEK1, CDON, PGM1, LILRB2, PDPK1, SCT, CADM1, TYK2, SORCS2, LY9, EFNA4, HMOX2, LEP, HAVCR2, MAPK8, BIRC3, CD177, CCL3, GPI, STAB2, FCGR2B, PROC, DDC, AFM, IL12RB1, NOTCH1, KRT18, STUB1, RBM39, CDC37, IGF1, IL6, TGFBR2, MDK, ZNRF3, PAK5, UBB, CNTN2, PGK1, ENG, PA2G4, LCN2, TNFSF9, LIFR, SEMA6B, A2M, CCL16, CCN2, FCGR2A, CA13, LEPR, IL18BP, LRP1, EREG, PPY, FGF6, CCL24, TNFSF8, PAFAH1B2, DLL1, SEMA6A, OAS1, KLK4, SHBG, MAPKAPK3, ICOS, TIMP3, NLGN4X, GZMH, AGRP, IL9, OSM, LYVE1, CFL1, FLT3, PEX5, DHH, CCL11, IL22RA2, PPID, UNC5C, NTRK3, PKM, VWF, PDIA3, IL12RB2, VCAM1, SEMA3A, IL36R, CYCS, CLC, HTRA2, RGMB, PECAM1, CCL26, BCL2L1, CXCL6, CST1, AMH, ANK2, ADGRE5, SLITRK5, CD86, C5, DAPK2, NCAM1, UBE2G2, INSR, CCL4L1, TPM1, TNNI2, TNFRSF21, HJV, FCRL3, FTCD, CDNF, TIE1, GPT, EPOR, NCK1, GP6, GHRL, CD83, SPARC, PPIF, CLEC7A, LTA, NTRK2, MYBPC1, NCR2, BIRC7, IL17F, PDGFA, ACVRL1, GRN, FYN, RSPO3, ARTN, FUT5, ERBB2, MMP13, TGFBI, TNFRSF11B, CD93, PLA2G7, ING1, ERBB4, METAP1, GZMB, THBS1, SIGLEC1, IL3, EFNA5, KAT6A, MICA, LBP, FGF19, FASLG, OPCML, BMP1, TK1, CD4, MAPK14, PAK6, NOTCH2, SCGB2A1, RARRES2, PRL, KLK14, ITIH4, FER, NRCAM, IL1A, LUM, FGF20, HSPA1A, PTN, TYRO3, SNCA, KLRK1, LYZ, CTSZ, HDAC8, IL10RA, IGF1R, PRKCA, PLAU, AURKB, RPS3A, CCL21, MSLN, EFNA2, PPIE, IL17RB, CLEC4M, TACSTD2, LTA4H, EEF1B2, NRXN3, CDH12, CXCL12, EGF, PGAM1, PGLYRP1, NGF, SLAMF6, PRSS1, MMP17, GOT1, CD59, GP1BA, LPO, IDE, TNFSF4, CRTAM, ARID3A, FAM3D, ENO2, BOC, BPI, GAS1, TPSB2, FGF1, CFD, NMT1, EIF4A3, FAP, PRKCI, SOD1, EPS15L1, TPI1, CA7, FCGR3B, MST1R, FAS, F9, HMGN1, AIMP1, SIRT2, IL1R2, MEPE, ARSB, APCS, IFNA2, CCL18, YWHAQ, IL33R, TPO, SSRP1, SRC, CTSG, HBEGF, VEGFA, MATN2, PRSS3, PTEN, TLR4, EIF4H, IGFBP7, TFF2, PDXK, ROBO3, FGF2, NAGK, CHEK2, SNX4, DIABLO, RGMA, IFNL1, APOL1, FCER2, TNFSF11, APOA1, GSTP1, AIF1, ENTPD3, BGLAP, SMAD3, F3, HK2, CCL15, ANGPTL4, CD209, HAAO, COL8A1, IDS, CDH3, ERP29, HIPK3, KIR3DL2, PLA2G5, MAP2K4, NBL1, TPT1, IL25, PDGFRA, MDH1, MMP16, CCN4, CCNB1, GHR, IL18RAP, PDCD1LG2, IL20RA, KREMEN2, REG1A, OMD, MMP7, NAAA, ENTPD1, LTF, ENTPD5, FLRT3, FAM107B, BCAM, ABL1, PTPN6, SMPDL3A, GH1, MASP1, CLU, AMIGO2, HSP90AB1, IL23R, RPS6KA3, SNRPF, ALB, LGALS3BP, GAPDH, VAV1, FGF4, NID2, EIF4G2, CST7, LGALS2, MIF, GDI2, AZU1, CMPK1, TNNI3, METAP2, GREM1, TF, SERPINA3, TNFRSF9, NTF4, GNLY, PDXP, ICAM3, EPHA2, CXCL9, LY86, SMOC1, LRRTM3, MRC2, CSF3R, MMP3, SMAD2, PAPPA, PON1, MB, INHBA, PIGR, MBL2, LAG3, GRP, TFF1, KIR2DL4, GPC5, TKT, CMA1, NID1, LDLR, ECM1, CCL23, TGFB1, CXCL16, SST, EHMT2, PDGFRB, DKK3, CCL17, MAPK11, KIF23, FGF17, NOG, OLFM4, SFRP1, DKK4, GDNF, TFF3, XCL1, JAM2, DBNL, PRSS27, NEGR1, IL15RA, CD200, CRYZL1, MCL1, KIT, CD36, THBS2, CD40LG, PDGFB, TYMS, CA9, IL17A, PLK1, FGG, CKAP2, ANP32B, BRF1, GDF15, TPSG1, TLR2, NTN1, ESM1, BCL2L2, USP25, TNFRSF6B, CD244, CTSS, PIANP, UBC, KPNA2, CDC42BPB, MMP9, DKKL1, VTN, PARK7, MAPK3, MET, DLL4, UBE2I, DDR1, ADM, MAP2K1, HPX, PTPN1, FCN1, KLK5, RBP4, CLEC11A, CSK, IL6ST, SIGLEC14, MRC1, TNFRSF18, FGF23, IFNA7, FCN2, ENPP7, SCARF1, JAML, PRTN3, ADGRG5, IL1RAP, HGF, LYN, STAT6, C9, LGMN, BGN, CFH, FAM107A, DNAJC19, FLT4, CPB2, OLR1, IL10RB, CHKB, ACVR1B, EIF5, CAMK2B, DDX19B, BCAR3, PDE2A, CTSD, DDR2, PRSS22, ANXA6, EIF5A, CXCL5, FGF9, SHC1, MMP14, VSIR, GCKR, PYY, CDH15, S100A12, LGALS4, CHST6, ICAM2, PLCG1, LTBR, OCIAD1, TNFSF13B, CKM, PDE9A, AKR7A2, TBP, TP53, MMP8, CAMK1D, GDF11, LRIG3, NUDCD3, UBE2N, NRXN1, ASAH2, PDE11A, HMGCR, F5, ADAMTS1, FUT3, SIRPA, JAK2, CCL19, INS, CCL5, DCTPP1, SERPINC1, RXFP1, CHIT1, COLEC12, MUC1, PRDX1, CD5L, CDH2, IL5, PROK1, DSG1, PROS1, C3, VTA1, ULBP2, GRAP2, FLRT2, PLA2G2A, PCNA, CAMK2D, IL7R, HGFAC, CSRP3, GNS, TNFRSF4, BDNF, FGF7, IL4, SGTA, TNFSF18, ICAM5, IL22, ROBO2, ELANE, RELT, IL5RA, LRPAP1, MFRP, EPO, BCL6, LMNB1, HP, REG4, CNTF, MST1, PLA2G1B, PDK1, XRCC6, GPC6, TNC, HDGFL2, CXCL13, TNFRSF1B, FGFR4, ERAP1, SAA1, MAPT, SEZ6L2, CST5, PSMA1, PDE5A, CA1, ANGPT2, CNDP2, CYP3A4, DSC3, SCARB2, HSPA8, CAST, STIP1, EPHA10, SPOCK2, NAPA, SELL, FGF16, NR1D1, CXCL1, CDH6, CTSA, ADSL, FABP1, ECE1, IBSP, CAT, CAMK2A, RASA1, STAT1, CNTN5, MAP3K7, MSR1, CCL25, AGER, THPO, YWHAZ, CCDC80, FLT3LG, TNFRSF17, ESR1, DNAJB1, CD70, CCL7, ALDOA, CA10, CRISP3, REN, IMPDH2, TOP1, AREG, MSTN, ATP5PO, TNFRSF10A, ANXA1, NRG1, CASP2, BCL2, TPM2, CDH1, PSPN, RET, CD300C, HIBADH, CA2, BST1, EFNB1, CRLF2, EFNB2, BCAN, MFGE8, AFP, HIF1A, BMPR2, KLK8, FST, SNAP25, LGALS8, IGFBP6, CTSE, GDF9, ACP1, FGF18, ANXA5, NTRK1, RB1, GRB2, YES1, PSMD7, FGFR1, UNC5D, MDM2, CSF1, LRP1B, TGM3, HINT1, CPNE1, CTSC, MYC, HAPLN1, ANG, PLA2G10, ICOSLG, SELP, IGFBP3, ADAMTS4, PSMA6, AGR2, SPOCK1, NCR3, CD84, CA4, RPS27A, UFC1, S100A6, DPT, NSFL1C, MPL, FETUB, CTF1, PDE7A, IL18R1, MAP2K3, SFTPD, PES1, LSAMP, WNK3, NRP1, ENO1, GFRA1, APP, STX1A, MAPKAPK5, JAG2, SIGLEC7, ANGPTL3, GFRA3, CD33, PRLR, DSCAM, IL1RN, EPHB2, CD48, IL17RA, CTSB, ISG15, CCL22, BMPR1A, IL16, L1CAM, LDHB, GRK2, IL37, ISLR2, ACAN, ATP5F1B, GPC2, PAK3, S100A7, KIRREL3, GSN, SPHK1, TSLP, SPTAN1, PEBP1, SOD2, SERPINA5, PRDX5, CD207, CFI, EPB41, EFNB3, CHST2, RSPO4, IFNG, CD47, DKK1, PPIB, CD109, THBS4, POR, ERBB3, DCTN2, CCL20, MMP10, LRRTM1, CASP3, CNTFR, ALCAM, PTK2, IGFBP5, IRF1, TNFRSF19, IL7, IFNAR1, IL19, KLK6, GPC3, CD80, IL17D, CD55, MAPK13, DYNLRB1, PPP3R1, SERPINA7, FGF12, EFEMP1, IMPDH1, PRKCZ, CNTN4, AKR1A1, SEMA3E, CHST15, DYRK3, ETHE1, BIRC5, PRKCD, IFNGR1, TPM4, CCL14, MATN3, CLEC1B, LAMB1, PDE4D, ADAM9, SERPINA10, TNFRSF8, IGFBP1, KLRF1, RETN, KPNB1, DPP7, NPPA, IL20, HPGD, CHL1, NXPH1, LCORL, HK1, EPHB4, SERPINA4, PRDX6, MAP2K2, F11, C7, PDE1A, WFIKKN2, UFM1, CCL3L1, CFB, SERPINF1, MMEL1, GZMA, IL17B, CSNK2A1, AHSG, TNFRSF13C, CD200R1, SIGLEC6, CST2, NR3C1, ASGR1, DUSP3, PDGFC, ULBP3, NAMPT, CD27, RNF43, PTPN2, SYNCRIP, MMP2, ABL2, PCSK9, FRZB, ZAP70, ADGRE2, BSG, BCL2A1, TIMP1, COMMD7, PIAS4, ADAM12, CXCL8, KLK11, TGFB3, PGF, LTBP4, LCMT1, CCL28, CTSF, CASP10, SLC25A18, PLAT, BMX, TBK1, TNFRSF10B, ADAMTS13, ROR1, ADIPOQ, CBX5, IL2, HSD17B1, HNRNPAB, ACY1, MPO, FOLH1, NOTCH3, H1-2, PSMA2, CCL1, ANGPT4, TNFRSF10D, YWHAB, NME1, CSF1R, NRG4, EDAR, MIA, AMN, ANGPT1, CEBPB, CST3, CCL8, IL2RA, IFNL2, BAD, KNG1, CAPG, LGALS3, APOE, GFRA2, IL27RA, AURKA, CLIC1, IL3RA, FLRT1, MICB, CTLA4, F2, H3C1, HCK, CD63, MAPK12, IL36B, PSME3, GDF2, RAC3, NTF3, MED1, AK1, ARSA, FGF10, CXCL11, EDA, CCL2, SOD3, SLITRK1, B2M, RSPO2, LRP8, PPA1, CTSH, LIN7B, HNRNPA2B1, IL22RA1, FN1, IFNGR2, PTH, KRAS, AKT2, FGFR2, KLK3, CFHR5, GCG, SPARCL1, CCN6, F10, F7, VEGFC, MBD4, KLKB1, IL17RD, AGT, BTC, IL11, UCHL1, CD274, PCSK7, RAC1, C6, HSD17B10, PRKACA, ACP5, HHLA2, H2AC25, ESAM, SLPI, CDH5, RAD51, MATK, SCARF2, ACE2, SERPING1, SERPINA1, VIP, LAYN, ADAMTS15, FGF8, WFIKKN1, RAN, GDF5, POSTN, TFPI, SH2D1A, STK16, PRKCB, SBDS, PIM1, TXNDC12, FCAR, FABP5, KLK7, RPS6KA5, IL4R, CCN3, CFP, TNFRSF14, MAPKAPK2, CNDP1, ANXA2, C1QBP, CXCL10, SEMA5A, SPHK2, TEC, EFNA3, SELE, HSPD1, TNFSF15, IL1B, HNRNPK, CHRDL1, CCL27, CHGA, MMP12, CDKN1B, NME2, APOB, PGD, SPP1, PTPN11, EIF4EBP2, STC1, SERPINA6, CA3, KEAP1, TIMP2, LMAN2, PLXNB2, POMC, JAM3, CSF3, BMPER, EPHA1, BMP7, ESD, IL24, TMPRSS15, TNFAIP6, ADAMTS5, PPIA, XPNPEP1, FSTL1, RTN4R, BMP6, S100A9, SPON1, HSPB1, FCGR1A, NACA, CAMKK1, LCK, UBE2L3, C1R, RNASEH1, LRRK2, CHI3L1, FSTL3, FGF5, BMP10, ICAM1, APOM, H2BC21, PTHLH, COTL1, PRKCG, SERPINE2, PLA2G2E, TNFRSF11A, RPSA, TNFSF14, IDUA, PFDN5, AIP, BID, SERPIND1, GFAP, FAM3B, KLK12, LGALS9, IL1RAPL2, DSC2, NANOG, PLXNC1, JAG1, COLEC11, P4HB, VEGFD, CNTN1, HAT1, KDR, JUN, TNFRSF13B, PRKCQ, BTK, KYNU, KIR3DS1, IL13RA1, HRG, IFNA10, ARG1, ARPP19, TNNT2, CD163, CD226, GPNMB, MMP1, HS6ST1, LGALS7, IGFBP2, SIGLEC9, SPINT2, MSN, IGFBP4, CST4, TNFSF12, PRSS2, CCL13, SKP1, CAMK1, PF4, CALR, CADM3, YWHAE, FGR, DCN, TGFBR3, C2, NTN4, CX3CL1, APOD, PLG, COL23A1, HMGB1, TAGLN2, ADCYAP1, PTK6, CRP, NCR1, STK17B, IL13, CPE, PDE3A, CRK, HEMK2, CRELD1, MAPK9, EGFR, SECTM1, SERPINE1, STAT3, TNFRSF12A, GPD1, DYNLL1, EPHB6, IFNB1, ULBP1, PTGS2, WIF1, IL34, SLAMF7, RPS3, GSTA3, SOST, TG, CTSV, KLK13, CA6, SUMO3, CST6, IL2RG, IL1R1, FGFR3, SERPINF2, TNFRSF1A, SET, SPINT1, FABP3, CSF2, CRIPTO, IL10, LILRB1, H2AZ1, FCN3, NPPB, SFN, CD38, CKB, TGFB2, EDA2R, IL36A, S100A4, EPHA3, IL6R, PSME1, CFC1, EPHA5, IL17RC, COL18A1, CD22
